Paper: PMC9428155
Source: Rummagene, which extracts columns of genes from supplementary tables. Genes are given as human symbols even where the study used another organism, and not in the table's order.

Column: Data_Sheet_1.docx-2-Analyte; Data_Sheet_1.docx-3-Analyte
Caption: to perform the experiments (Figure 1) and details for rats used are provided in **Supplementary Table 1**  Click here for additional data file
Genes (13): CCL5, IL7, IL6, IL10, IL18, IL5, IL4, IL13, IL2, TNF, IL17A, IL1B, VEGFA

Column: Data_Sheet_1.docx-4-Analyte
Caption: to perform the experiments (Figure 1) and details for rats used are provided in **Supplementary Table 1**  Click here for additional data file
Genes (12): IL4, TNF, IL13, IL10, IL2, CCL5, IL18, IL1B, IL6, VEGFA, IL17A, IL7
